Paper: PMC10803796 (part 1 of 2)
Source: Rummagene, which extracts columns of genes from supplementary tables. Genes are given as human symbols even where the study used another organism, and not in the table's order.

Column: 41467_2024_44969_MOESM1_ESM.pdf-2-3
Genes (11): FGF4, DNMT3B, DNMT3L, KLF4, KRT18, UTF1, PRDM14, KRT19, TET2, KHDC1L, DPPA5

Column: 41467_2024_44969_MOESM6_ESM.xlsx-Sheet1-Supplementary_Table_1_Differentially_expressed_genes_padj_0_05_are_listed_based_on_the_comparison_of_CI-nESCs_and_C-nESCs
Genes (1293): MYADM, LIX1L, ATF6B, CLU, MT2A, WDR45B, SLC25A12, PLPP1, ACOX1, BIRC5, TMEM185B, CYC1, EPN1, ZNF8, PPP1R14A, RPL19, GTF3A, MRPL49, USP28, BASP1, LDLR, ATXN1L, UBA52, TRANK1, CENPV, DPY19L3, CACNA1H, TRIML2, NBR1, HSPA5, NDUFV1, PHYH, NHERF1, SRPK1, LEFTY2, RPLP1, NUP188, KCNH2, PPARGC1B, EMG1, C1QBP, FOXO3, ENAH, CACNA2D2, TENM3, INTS3, MTFR2, LGMN, TWF2, NOC3L, LCP1, CD81, MBOAT1, KDELR2, ATP1B3, NRXN3, POMK, KCTD5, ZNF649, LMNB1, ZNF503, OSMR, CD200, APEX2, ENOPH1, NAA11, RPL12, TYRO3, CCPG1, PHIP, AUTS2, GCNT2, GPI, AKAP12, VGLL1, ECI1, NPR2, ATF6, UBASH3B, RPS5, BAG1, MYO5B, PTH1R, GATA6, SRSF11, RPS3A, CHMP3, NFIB, LDB2, PBXIP1, HBS1L, AIRIM, HSD3B1, EBF3, BTF3, MRPL34, POLR3B, BCAP31, TSPAN17, C19orf25, SLC16A10, SSTR1, PTGR3, SNRPB, HES4, B4GALT4, MEGF10, POLR1E, SLC44A2, CYBA, LBH, PPM1B, ATG13, MARCKS, NEO1, UTP20, PNRC1, ZNF460, CFL1, ARHGAP17, POLE4, CPVL, CEMIP2, SPARC, KCNQ2, NOC2L, SMO, FAM193B, IFI16, PKP2, ATP10A, ABTB1, MED1, MGAT4A, TMEM175, CACNA2D1, ANXA11, SLC25A11, OAS1, CEP43, ZNF569, PRIMA1, TULP4, HHLA1, WDR1, DOK3, GET3, NPTXR, JAG1, PHC3, FMR1, TBCB, CDK4, ERVW-1, CDA, NRBP2, TRIR, RRP9, RPL37A, EIF4A2, TBXT, QPCTL, ZNF844, MRPS27, SAV1, MBNL1, STON2, VASH1, ZNF735, GALNT7, TET3, SNRPC, PRDX4, THOC5, RPL5, DPP9, FCGBP, DRG2, YWHAH, U2AF2, RPL37, RIMKLB, E2F4, PARP6, TRHDE, STK10, POLI, SP5, KNL1, CGNL1, ZIC3, BRD4, FARSA, MAN1C1, GRWD1, APEX1, TFRC, HNMT, LPCAT1, HEXD, DOCK9, NSUN7, COX7A2L, COX5B, MMP9, HCFC1, GRIA3, HMGA1, DECR2, TCF3, SERINC3, MFN2, NFATC4, IRX4, FOXA2, RPL6, CA12, ABCA3, BICD2, TWIST2, TP53INP1, FPGS, SRSF2, RUVBL1, DAP, RPL14, COL1A1, DHX33, CYP19A1, DCTD, MSTO1, MLLT1, PECAM1, PELP1, DLK1, SOAT1, AEN, RABEPK, POLR3D, LSM6, COX5A, GABBR1, SLC4A7, RPTOR, NOP14, NOTCH3, RAB1A, KIF15, PYGL, TRIM28, RPL9, PHRF1, KRT18, SLC67A1, LSM7, KCNK6, GRHL1, HTR2C, CCT3, SAT1, DOK6, ACSL4, PCMTD1, ATP13A2, CLSTN3, CXCL12, NUCB2, JUN, UBL5, SLC33A1, PLA2R1, PYGB, TIMM44, GART, PLP1, PDIA6, SEC63, MCM4, SLC38A1, EARS2, FBRSL1, EPS8L2, TIMM50, SEC11A, SIAE, GAB2, PKM, FTSJ3, AGTR2, PSKH1, SPTLC2, FILIP1, MRPS16, ABI1, RPL24, KCNC4, CHD7, GPC3, DAB2, CFAP97, CDC37, PGAM1, APLP2, GRPEL2, RPL29, RMND1, ATP6V0E1, MID2, HLA-DQB1, CBL, KLK13, LAMA1, TRA2A, GAS6, TMSB4X, CCDC88A, SUPT16H, NFRKB, DSC2, TMED10, MCRIP2, MAGT1, RCC1, CLDND1, EIF3D, MANBA, RLF, HENMT1, WNT9A, ATXN7L1, SHISA5, PNN, KLHL17, CCDC6, BEND3, TCIRG1, HARS1, MYO10, ERVH48-1, WDR4, FAM107B, DUSP8, ANKRD52, MGST3, PEG10, WASHC2A, COX7C, PRTG, CDCA5, MYBBP1A, MT1E, RANBP17, RPS12, EEF2, LAPTM4B, DOHH, ADISSP, MYO6, KLF6, GPR50, PPP1R14B, SNRPF, SSR3, GDPD2, TFAP2A, VARS1, RPS28, CGGBP1, PCBP1, RBPMS, REPIN1, SCD, WDR45, GPCPD1, TIA1, XTBD1, KIF26B, RBM25, NODAL, PXDN, GPC4, TMEM183A, INA, COL23A1, GPX4, PCYOX1, DNAJC10, DYNC2I2, SNRPE, ILRUN, SNRNP40, TRH, RRS1, LZTS1, ATP2B4, TXN2, FOS, BRI3BP, CELSR2, HERC5, ALG2, CBX5, LMF2, SLC22A31, COL3A1, LONP1, ATP6V1E2, POLR1B, DNAH3, ATG5, PTAR1, ATP5MC3, SLC38A9, SAMHD1, TMEM59, RALY, MAPRE3, H1-0, ANXA6, ENTPD6, AHCYL1, GTF2IRD1, RBM42, ATP5F1D, PEX14, LMO7, DDX18, HDAC2, RPS6, RNF145, CNOT12, KARS1, TENM4, KLHL18, RPS18, ADAM9, STAT6, NLE1, ADD3, ITPR3, MARS2, RRP12, BTK, KLHDC4, NF2, ABCF1, EIF4B, NUS1, CCDC124, CEP350, TFDP2, TPI1, NOA1, EIF3L, PSME3, KIT, CHERP, FIS1, SNX8, SALL3, TRIB1, RPL23, UNC93A, TOMM40, CLEC1A, EIF3E, FBXO41, NPDC1, ODC1, GNPNAT1, SSRP1, EML1, SLC7A4, TMOD1, GEMIN5, PCDHGA2, ITGB1, OBSL1, TIMM10, ARGLU1, IQGAP1, CEP135, PNISR, POLR1A, AGO3, TIMP2, PDCD11, TDRD1, KRT19, ROBO2, RPL28, UQCRC2, BAIAP3, LOXL1, LVRN, AP3S1, MDC1, PAK1IP1, INSR, RPL7A, ATP6V0A4, MYCN, SNRNP200, MICAL1, UROD, SLC25A5, DRAP1, HOXA5, FGL1, ZMYND11, GJA1, ZNF445, COPS7B, GPT2, CFAP95, FUCA1, ZNF264, EEF2K, UQCRC1, PDLIM5, UQCRH, TOMM22, RPS19, ZDHHC6, HAND1, SLC3A2, ZC3H12C, LOC102724159, CSNK2A2, SMARCC1, GTPBP2, G6PC3, AKT2, TRRAP, NRBF2, ZNF75A, ZNF28, PRR3, PNPLA8, ESRRA, PUS1, TM9SF3, SHC2, AAMP, YBX1, MAEL, CCR8, ZNF316, CELF2, LAMC3, NPHP4, SMTNL2, EIF5A2, SLC9D1, TRIM60, GSTP1, CCKBR, TNFRSF25, TUBB4A, SLC25A6, CDX2, SLC7A1, TXNL4A, NCAPD2, PCNX4, SLC35B1, MYO15B, FAM43B, YIPF4, NOL6, HOXD13, PPP3CB, SNAPC2, RPL13A, UBE2E3, DDX21, EIF3F, FDXR, SPINDOC, GPR160, TTC17, KANK1, RPUSD1, CANX, HYCC2, HGSNAT, ATP1B1, MAST2, MAK16, GNG4, EMC8, CGA, LMBR1L, SLC2A1, PODXL, EEF1D, PRR14L, TPCN2, TNFRSF1A, MACROH2A2, IMPDH2, ADGRG2, HMGCR, RDH11, SCO1, SLC66A3, RPL8, MXD4, CCDC186, COX6B1, SACS, TRAP1, MAPK13, CDH11, SLIRP, TDRD6, AGPAT4, ATP5F1A, METAP2, POLR2E, SND1, GPNMB, SMPDL3A, PCDH19, DSE, SEC61A2, LAMB3, NEFL, RAB15, UPF3A, CALN1, PTMS, F3, TMEM229B, KIF5B, CRMP1, CTSD, NES, LAMP1, ATP6V0D2, QKI, MLKL, KHSRP, GPM6B, PLXNB2, PCDHGA12, NFE2L3, SCARA3, LAD1, PTGES2, MRPS26, NSA2, GAB1, TKT, PPP1R3B, MYO19, NFIX, STT3B, FURIN, PRDX5, DIAPH1, NPIPB15, CCND3, PTPRK, KLF2, CNMD, LYST, CALCOCO1, MRPL4, SRSF7, STX16, POM121, HDGF, CHCHD10, GMPPA, CERS4, MEX3D, L1CAM, RHOT2, BARD1, STOM, SSR1, PHPT1, CCDC137, HEBP2, SLC9A1, RPLP0, POP1, PHF10, XBP1, HPD, TOMM7, SEC61A1, BAX, MECP2, MT1M, MBOAT2, SLC26A6, SAPCD2, ETV4, RNF19B, SENP6, P4HA2, ENO2, HOXD4, ELL2, EPHB2, RPS13, PAPSS2, VCX, TBC1D4, AK4, CERS5, OLAH, CEP164, KLF16, C1QTNF6, RILP, EIF4H, RBM15, DNAJC1, SF3A2, TUBB, CCNL1, IGSF1, SHMT1, CNOT11, RPS19BP1, PPP5C, HDAC5, ASB1, NOTCH2, FRAT2, NECTIN1, ANXA3, NOP53, IQGAP2, AP2S1, AASS, TOMM20, ANTXR2, DDX3Y, GTPBP6, UFL1, AXIN1, EFHD2, LRRK1, PUS7, PSAT1, PDK2, GRN, GNL3L, NCBP2, SERINC5, RPL35A, FZD2, ATOSA, HSP90B1, RPL36, NDST1, RBM17, FSCN1, RASD1, CLN6, CREBRF, RNF113A, YPEL5, NDUFB7, UBAC2, PHB2, ATAD3A, MLF2, LDHA, SULT4A1, LARP1, NCEH1, ARHGAP32, RANBP1, TMEM154, MT1F, ATP8B1, ZMYND19, FN3K, TNFRSF21, FARSB, CDK16, RPL10A, CYP2E1, SLU7, FOXP2, GNL3, DVL1, CSF2RA, RPS8, CCNC, MRPL28, MRPL17, RPL4, APELA, RPS15, IRAK1, PVR, STK11, SIKE1, CTIF, CCNYL1, FHIP2B, DDX5, WDR74, LMAN2, NAXD, RPS3, LARGE2, DHCR24, YKT6, PGK1, TXLNA, ZFP3, PUF60, TMPRSS11E, FGF4, PTPN23, FERMT2, EEF1A2, MRPL37, NCOA4, MAP3K7, TOP1MT, ATP5MC1, RCOR2, CACHD1, ERMARD, NAPB, UBE2G2, RPL7, ILF3, ZEB2, CENPU, EDF1, XKR4, MYO1G, PDIA4, LIN28B, MAP3K4, RPS4X, CHRNB3, MDH2, POLR1D, LBR, ATG4D, LIN28A, CDKN1A, RHBDF1, LSM4, ATP2A2, DDHD2, TRIM44, SGTA, RNF24, TRAPPC2L, CLUH, WDR3, PTPRM, UNC93B1, ATP2C1, PLCE1, PFKP, CHCHD3, GDF3, KCTD12, STOML2, POFUT1, TUFM, SRSF6, MEX3A, UBE2S, TRIM22, HEATR1, IMP4, ATG9B, FBL, UACA, DTX3, GAPVD1, PCDH7, GAN, BRD8, MAP1LC3A, HBP1, PLEKHG4, RESF1, RPS25, SORL1, MAZ, NAP1L1, PIGQ, TRIM38, MICOS13, RPL35, GABRP, PTPRU, SERINC1, RPL15, ZNF865, NIPAL2, SSH3, GPX2, PTPRN, TCF7, BANF1, NAT10, RPL18A, MBNL2, SART1, TET1, SLC7A8, GNB1L, PTTG1IP, HSPA12B, CLSPN, AP1B1, HSD17B11, EIF3A, BDP1, NCBP2AS2, CD37, PSPH, WDR11, TM9SF2, TSEN15, ATP5F1E, ZNF581, GAPDH, NEU1, CCNB1IP1, AURKAIP1, EOLA1, HELZ2, TMBIM6, MARCKSL1, PCDH1, RPLP2, TNFRSF12A, STMN1, NUDC, PTPRS, RTP3, AP1S1, OTX2, RPL32, SEPTIN7, IGF2BP1, TUBA1A, PHLDA3, HMGN3, CDT1, RPS14, GTPBP3, TM7SF2, SCUBE2, BTBD2, PCMTD2, PGF, GABRB3, C4orf51, TMTC4, KDELR1, ZNRF3, CHPF, APRT, LIF, RPL27A, B4GALNT3, CAT, RPL27, FN1, MRFAP1, BOP1, GATAD2A, ZNF850, DYNLL2, LPAR2, FOXK2, RBM14, FLNB, FBN3, MRPS12, CDC16, DDX1, KPNB1, S1PR5, THOP1, EIF5A, RPL18, FBXW2, PCSK1, STK4, SEPHS2, FAM50A, MDM2, CD47, NACC1, ZMAT3, HPDL, ACCS, NOXA1, L1TD1, TKTL1, CIAO2B, TMED2, MYH10, HYOU1, ACTG1, CLK1, EDIL3, ARHGAP45, ENO1, ATP13A1, ARMCX3, RPL34, SLC16A12, SURF4, MRPL10, RPL39, POU5F1, IFITM1, NUCLEOLIN, SLC12A3, MRPL51, SEPTIN9, RRP1B, HNRNPL, OPA3, NFIA, IMPA2, KHDRBS1, NRP2, ACER2, EIF3G, WDR18, JARID2, RSRP1, RNF40, FYB1, PLEKHG1, HLA-A, SLC7A3, LAMC2, ARHGAP21, HSD17B10, NR3C1, VWF, MKRN1, UTRN, ST3GAL2, ARHGAP31, PPRC1, PDIA3, FAM171A1, SNX3, ZNF600, KIF2C, IGFBP5, ELAC2, CUL4A, PES1, SLC2A13, CCDC85C, TMEM214, STK36, CA2, SLC7A7, PLXNA3, NDUFA10, RHOG, RPL13, ALDH1L2, MRPL41, VMA21, TMSB10, GNAS, ADAM33, IRX2, DNAJA3, ELOB, ASIC3, ABCA2, CCT7, TMED9, CDH1, RPS9, TIMM22, RPS2, TSC22D3, CDK6, LYAR, RPS20, PITX1, RUVBL2, SFXN4, HNRNPH1, DPH5, ATP5F1B, SRPK3, ARHGAP4, CDK12, SCRIB, USP6, UBE2J2, ITGAM, PRMT1, UBE2J1, UQCC2, RPL11, POM121C, PDCD4, BPNT2, HNRNPA0, CMTM6, SMIM14, RDH10, ZNF469, LGALS3, S100A6, REXO4, TIMM13, UBA2, PHF19, MT1G, TFPI2, PGAM5, FMNL2, PLEKHH1, LPGAT1, IRAK1BP1, SDHAF1, KHNYN, AHCY, CRY2, SERPINH1, CDK5RAP3, DHFR, EIF4EBP1, SNRPA, TACO1, PLAAT3, LAPTM4A, CALB1, FBXL7, ING4, CIRBP, LENG1, MED9, ZFP36L1, TCOF1, SNRPD2, NOSIP, ALKBH7, PIK3AP1, ZFP36L2, ZFHX4, CHLSN, TMEM50A, TWSG1, BTLA, RNPS1, GFER, ZXDB, PPME1, EBNA1BP2, PKD1L1, IGF2R, XPNPEP3, URB1, TMX2, IGFBP2, SOCS1, ZBTB18, AFDN, ATAD3B, SORBS1, RPL3, DEGS1, MIA3, SLC44A1, HAPLN1, GOLM1, PLA2G4F, ECSIT, RHPN1, VAV2, PCDHGA6, SPRY2, MTHFD1L, POLR3E, ASMTL, PRPF19, HSPB1, TSC22D1, RPN1, MOGS, FAT1, KHDC3L, ZNF808, UTP14A, ZMAT2, TTK, APP, TSPYL1, DNMT3B, WARS1, COX4I1, MT1H, ADAMTS20, MAPK9, PCDHGB6, TRAM1, STT3A, CHST2, ARHGAP10, GRAMD2B, EGFLAM, ALDH4A1, SRSF5, NLRP4, RGS11, WDR46, TEF, LMNB2, NNT, GREB1L, DNM1, DHX37, SF3B5, CARMIL2, PRRC2B, RPSA, CENPT, PIGO, KLF8, RPS27L, LMO4, RPS7, PDAP1, ITM2C, NLRP2, CD164, MAGED2, FAM151A, ZNF33A, REC8, GPX1, PFDN6, EIF3I, SERF2, EFR3A, RPN2, KIF1C, AGO1, NRDC, FA2H, MRC2, ANKRD10, RHOB, ATF7IP, GATA3, PSD3, TAGLN2, FAM20A, MCM2, PABPC1, CITED2, GATA2, RRN3, ADM, RPS11, SARAF, ALDH6A1, FNIP2, PDPN, ANXA4, SLC49A4, ARHGEF2, GGT5, NUDT5, HSPA4L, KLHL35, COL27A1, ADAM19, RPL31, GLIPR2, M6PR, VWA1

Column: 41467_2024_44969_MOESM6_ESM.xlsx-Sheet1-Unnamed_7
Genes (1307): RPS5, KIF1C, CCNC, RPL18, EIF3E, PLA2G4F, S1PR5, TCOF1, EIF5A2, SDHAF1, MANBA, MRPL41, FBL, ZDHHC6, SRSF7, UTP14A, RNF40, ARHGAP21, MT1M, PRTG, PEG10, SNX3, RHOG, RTP3, THOP1, RPN1, RPLP0, PNN, PABPC1, DLK1, SNRNP200, MRPS27, DTX3, MFN2, ZNF735, ATAD3B, CCDC124, CCNL1, CHCHD10, RPL13A, RUVBL1, MICOS13, GFER, TCF3, NOL6, NOC2L, MGST3, CHD7, COX4I1, MECP2, PVR, SUPT16H, ATF7IP, RPS27L, CALB1, ENAH, CIAO2B, AEN, RPS3, PNPLA8, GPR160, EIF3L, TBC1D4, SRSF6, FTSJ3, FBXW2, MIA3, CYP19A1, EBF3, WDR3, PTGR3, IGF2BP1, CLSPN, ENO1, UQCRC2, RPL7, FAM151A, PTPN23, HNMT, NOP14, EIF3D, FDXR, MRPL37, XTBD1, PSME3, RPS8, ZMAT3, NDST1, RPL34, PGF, SRSF2, FERMT2, PDPN, DRAP1, LPAR2, TMX2, ABCA2, GDPD2, TULP4, TMEM154, OSMR, CACHD1, STK36, LOC102724159, LSM4, RPL9, WDR18, COL3A1, SGTA, RPL37A, PRPF19, COL27A1, POM121C, LAMC3, MACROH2A2, DHFR, AGTR2, KLK13, SLC25A6, MAEL, HCFC1, UACA, EDIL3, PCDH19, SART1, RHOB, UNC93A, ESRRA, MKRN1, KCTD12, MID2, AASS, LMF2, RPS7, FMR1, BPNT2, MEX3A, GAB2, BTLA, ZEB2, CYP2E1, PES1, TKT, CEP164, ALKBH7, BEND3, PODXL, ASMTL, UBE2S, PPP1R3B, SPARC, ZXDB, NFIA, KLHL17, ZNF8, RPS14, CELSR2, LRRK1, SCO1, TCF7, ZIC3, AAMP, PPIAP40, DNM1, SLC2A1, MT-CYB, PRDX5, REXO4, STOML2, CCDC85C, VARS1, MT-ND1, RANBP17, EIF5A, MDC1, ABCF1, ADAM33, CAT, PTPRN, NUS1, ZNF581, MMP9, ITPR3, PTGES2, UBE2J2, GTPBP6, BAIAP3, TOMM22, UBE2E3, RBM14, EEF2, IQGAP2, MYO1G, KLHL35, ANXA4, BDP1, MYO15B, MBOAT1, TOMM7, ZNRF3, NPHP4, MARS2, NOTCH2, ALDH6A1, HARS1, FYB1, LMO7, LYST, STK10, MRPS16, IFI16, GPNMB, DDX1, ATP5F1E, TRIM38, AGPAT4, SNX8, RPL10A, MT1H, MDM2, RESF1, CFAP95, PTAR1, NPDC1, MAGT1, RPS2, TMED2, MTFR2, FGF4, GREB1L, ZNF844, PHRF1, DOHH, APEX1, NLE1, SMARCC1, TFRC, RNF113A, SERPINH1, KHDRBS1, ST3GAL2, FGL1, SNRPD2, PLEKHG4, CRY2, APP, TMSB10, GOLM1, WDR1, ITGAM, MT-ATP6, FA2H, POLR3B, TM9SF2, APELA, COPS7B, LAMB3, RUVBL2, NDUFV1, HHLA1, MTHFD1L, TP53INP1, MRPS26, DYNLL2, CMTM6, ATP5F1D, ZNF75A, NOC3L, WDR4, ILRUN, ERVH48-1, EDF1, METAP2, HERC5, AUTS2, PUS7, CENPV, REPIN1, LMNB1, UROD, HELZ2, RPS20, NLRP2, SHC2, GTF3A, ZNF649, ZNF850, KLF16, MYH10, FAT1, UBE2J1, NCBP2, ACTG1, MGAT4A, INTS3, GNL3, ENTPD6, TRHDE, SLC67A1, CRMP1, ING4, RPL11, POLR3D, ERMARD, SLC16A10, PCMTD1, SSR3, PSKH1, L1CAM, NRP2, PLEKHG1, ATP1B3, PUF60, USP28, PRRC2B, SAPCD2, DPP9, AIRIM, PFKP, TRAPPC2L, TRIM22, RNF24, NUDT5, TTK, CHRNB3, FILIP1, MLF2, LBR, PTMS, CHST2, PKM, SALL3, TRAP1, CD200, FBXL7, RANBP1, CTSD, LIN28A, POLR3E, ATP2A2, SSRP1, TWSG1, INSR, KNL1, MAZ, ZNF808, HMGN3, HNRNPH1, VAV2, NECTIN1, CCT3, RPS11, XBP1, CREBRF, PDK2, GCNT2, DNAJC1, GLIPR2, MEGF10, RBM15, IGFBP2, HSPA12B, ADGRG2, FAM193B, NFIB, GPX2, SURF4, HOXD4, HAND1, CDX2, SNAPC2, NAPB, JAG1, RPL5, RNF19B, MAPK9, RIMKLB, LEFTY2, KARS1, HMGA1, DYNC2I2, HSPA5, L1TD1, STMN1, GPX1, CANX, IQGAP1, TRANK1, CCR8, MAP3K7, SMPDL3A, RRN3, SLC25A12, ARHGAP31, RPL32, GDF3, GRN, NEU1, LVRN, VWA1, DDX3Y, FARSA, RBM17, GPC4, PDCD11, CEP43, ZNF600, SLC7A4, PHYH, PDIA3, COX5B, CD47, MRPL28, SEC61A1, TIMM22, RCOR2, ATP2B4, SPINDOC, SLC44A1, PGK1, RPS15, GABRB3, SLC44A2, KIF5B, NANOGP8, UFL1, HLA-A, HSPA4L, DAB2, ARHGEF2, ANXA3, RPS25, RPL28, YIPF4, OLAH, PPP5C, LARGE2, POLE4, RLF, PPP3CB, ASIC3, HEXD, SLC7A8, STOM, TKTL1, MLLT1, CDC16, RPLP1, COX5A, FOXA2, CEMIP2, LCP1, TDRD1, TIMM10, EMG1, SLC25A5, EIF3I, MAN1C1, ATP6V0A4, UBL5, MRPL34, MBNL1, PLAAT3, MT-ND6, SHMT1, LOXL1, AXIN1, GRAMD2B, DDX5, CDK12, HOXD13, RBM25, THOC5, NCOA4, ATP2C1, TRIR, USP6, CTIF, RPN2, MLKL, KLF2, ZNF865, ADM, FMNL2, CSNK2A2, COX7C, NPIPB15, SRPK3, CFL1, ATP6V0E1, RPL36, TMED10, TIMM44, ATF6B, PCBP1, CLEC1A, HBP1, TPI1, CFAP97, RPL27A, IGSF1, ZFP36L1, RPS18, CBL, ENO2, GRIA3, TMBIM6, C1QTNF6, NBR1, APLP2, FOS, TMPRSS11E, SOCS1, PSPH, CHERP, RPL15, ATXN1L, SNRPA, HDGF, ATXN7L1, LIX1L, CCDC137, MT-CO1, KLHL18, TMEM214, OAS1, PUS1, FURIN, ABCA3, SERINC3, TRH, SAMHD1, MYCN, TMOD1, TSEN15, SEC61A2, CIRBP, TSC22D3, FN3K, EIF4H, CHCHD3, CDK5RAP3, TRRAP, SLIRP, VWF, SERF2, POU5F1, CD81, CHLSN, SHISA5, DCTD, RHPN1, ASB1, CCDC6, SARAF, DOK6, EPHB2, TRAM1, GABBR1, TRIML2, MEX3D, TWF2, TFAP2A, CUL4A, F3, RALY, SMTNL2, NUCB2, CDK4, IMP4, PPRC1, LARP1, UBASH3B, RHBDF1, PTPRK, SLC38A9, RPLP2, ZNF445, ILF3, BICD2, ZNF264, SLC33A1, GRWD1, NHERF1, CHMP3, BRD8, GAS6, RAB1A, LAPTM4B, ADAM9, PAK1IP1, ADAMTS20, SLC35B1, PCDHGA6, RPL27, RPL37, DECR2, NES, DDX21, HPD, SLC7A3, SEPTIN7, SLC25A11, EFR3A, GALNT7, RPS19BP1, VCX, SLC9A1, ZFP36L2, TSPAN17, CLSTN3, ABTB1, CCPG1, PARP6, RBM42, PNRC1, MED1, GRPEL2, LSM6, PPP1R14B, ODC1, RNF145, POP1, M6PR, LZTS1, NOSIP, CENPT, SPTLC2, LMNB2, CCKBR, ATP10A, PCDHGA2, TBXT, BAX, TXLNA, CDA, NOTCH3, CELF2, HSP90B1, DDHD2, HEBP2, WASHC2A, TIMP2, LMBR1L, MXD4, TM7SF2, LMO4, UQCC2, RPL39, ZNF503, GAN, CD37, GAPDH, RDH11, SNRPE, DVL1, QPCTL, NACC1, RPL35, MBOAT2, MYO5B, RBPMS, RPTOR, MRPL49, HSPB1, JARID2, EMC8, NOA1, SLC7A1, RPS19, ALDH4A1, SENP6, RPS13, GPI, NRXN3, NPTXR, PPP1R14A, NNT, HSD17B10, PCDH1, MT1E, ARGLU1, WDR11, AURKAIP1, NCAPD2, RRP1B, DHX33, PRR3, SLC9D1, ZBTB18, UQCRC1, YWHAH, ATP5F1B, COX7A2L, NPR2, WDR45B, SPRY2, C4orf51, SORBS1, SACS, KRT19, RPL7A, FCGBP, HTR2C, FLNB, RPL13, PGAM5, DAP, CDC37, MT-ND5, TENM4, ACOX1, CACNA2D2, SLC26A6, CLK1, ZFP3, CITED2, SAV1, PKP2, TBCB, PNISR, E2F4, NODAL, CALCOCO1, CDK16, MAPRE3, GPR50, ARHGAP45, RHOT2, TMEM59, HPDL, AHCY, MDH2, LAMA1, PITX1, CYBA, PHC3, MAGED2, REC8, SOAT1, CLDND1, AP1S1, NAP1L1, LYAR, GATA2, ADISSP, EPN1, BARD1, WNT9A, PDIA4, TIMM50, RPL6, NCEH1, TPCN2, ELOB, ATP13A2, CERS4, PDCD4, ECSIT, DNAJC10, SLC66A3, ATP5MC3, PHB2, URB1, TRIB1, PHLDA3, ABI1, SCD, YKT6, LSM7, DUSP8, TMEM183A, ATF6, SF3A2, NFIX, VGLL1, SIKE1, KANK1, KLF6, NUP188, PCDHGB6, KDELR1, BRI3BP, GTF2IRD1, RPL31, CEP350, PLXNA3, PYGB, WDR74, SRPK1, CACNA1H, KDELR2, AP2S1, TRIM28, TOMM40, SEPHS2, UBAC2, LIN28B, SLC7A7, EIF3F, APRT, SND1, GNAS, SSTR1, PRR14L, SLC22A31, MT2A, COX6B1, NRBP2, FUCA1, RPL19, TNFRSF12A, CNOT11, FOXP2, MAP3K4, RGS11, ZFHX4, GART, ANKRD52, GATAD2A, EIF4EBP1, NOXA1, NCBP2AS2, FARSB, SCARA3, FHIP2B, TUBB4A, B4GALT4, HYOU1, CA2, VMA21, EIF4B, ATG5, VASH1, GEMIN5, CCND3, HOXA5, ATP6V0D2, TMED9, PEX14, ATP1B1, CHPF, LDLR, SMIM14, SF3B5, TET3, NPIPB3, ITM2C, ATP5F1A, RABEPK, PAPSS2, CCT7, STX16, PSD3, PLXNB2, PPARGC1B, AP3S1, PDAP1, CSF2RA, SLC3A2, NF2, IMPDH2, WARS1, UBA2, GTPBP3, INA, MT-CO2, TDRD6, DSC2, MOGS, LDB2, ANTXR2, SRSF11, FAM43B, SULT4A1, EML1, MCM2, KIT, TET1, TYRO3, PLCE1, PCDH7, PKD1L1, ATOSA, HSD3B1, WDR46, CLUH, APEX2, IRAK1, MSTO1, TSPYL1, ZNF33A, ATP8B1, TMSB4X, RPS6, PLEKHH1, ACCS, SLC12A3, MYO19, FIS1, GNG4, TCIRG1, SNRPF, LPGAT1, HENMT1, PCSK1, MYO10, GET3, ARHGAP10, OBSL1, PCMTD2, LONP1, PXDN, UQCRH, RPL12, ERVW-1, AKAP12, ATG13, STAT6, RRP12, SNRPB, TNFRSF21, YBX1, RILP, YPEL5, TM9SF3, GATA6, NSA2, BAG1, DDX18, GSTP1, MAP1LC3A, EBNA1BP2, MT-CO3, SERINC5, P4HA2, DHX37, AHCYL1, CENPU, MRPL4, SLU7, MRPL10, GMPPA, KHDC3L, FAM20A, PHPT1, KIF2C, PTPRS, ARHGAP32, KHSRP, PECAM1, TENM3, POLR1E, POLR1B, GPC3, DOK3, FAM171A1, CXCL12, LGMN, U2AF2, MYADM, CNOT12, EIF3G, MRFAP1, SAT1, ATG9B, RCC1, ETV4, DNAH3, PLA2R1, QKI, TUFM, PRDX4, PSAT1, HYCC2, DIAPH1, NAA11, FAM50A, C19orf25, LGALS3, SLC16A12, FOXO3, BTF3, GJA1, CEP135, EEF1A2, HNRNPL, TRIM44, LMAN2, CLU, ROBO2, STON2, DEGS1, CLN6, GAB1, CDT1, CNMD, TFPI2, TMTC4, PGAM1, TACO1, ANXA11, SEC11A, DRG2, FBXO41, POFUT1, AFDN, FN1, TUBA1A, ELL2, RPL29, MCRIP2, EGFLAM, CPVL, STK4, IRAK1BP1, MT1F, EPS8L2, GGT5, SCUBE2, LIF, CA12, LENG1, AK4, PRIMA1, ARMCX3, ZNF28, WDR45, HDAC2, RPS9, LPCAT1, EEF1D, MAPK13, EFHD2, KCTD5, TUBB, EOLA1, POM121, TMEM50A, POMK, DPH5, PTH1R, GNB1L, DOCK9, MRPS12, GAPVD1, PELP1, PIGQ, TSC22D1, NFE2L3, SIAE, LBH, RPUSD1, TXNL4A, CYC1, ZNF316, STT3A, CDH11, MED9, STK11, RPL35A, PTPRU, ARHGAP17, NRBF2, RMND1, CGA, UTP20, GNL3L, GPCPD1, PHF10, RRP9, HGSNAT, IMPA2, FOXK2, UBA52, MAK16, NUDC, KCNQ2, ANKRD10, TWIST2, POLR1A, ZMYND19, POLR2E, MYBBP1A, RASD1, PTPRM, EIF3A, SEPTIN9, IGFBP5, HEATR1, LAPTM4A, NEO1, BTK, DPY19L3, HAPLN1, IGF2R, ITGB1, SSH3, RPL14, PPME1, PLPP1, GPX4, KHNYN, PDIA6, ATP5MC1, NUCLEOLIN, MRPL17, SLC2A13, CBX5, GABRP, ZMYND11, RPSA, PHIP, SLC38A1, RPL23, FRAT2, TMEM229B, PCNX4, AKT2, PYGL, SLC49A4, STT3B, RPL24, KCNK6, BIRC5, FNIP2, CERS5, TRA2A, LDHA, NIPAL2, PPM1B, ECI1, SEC63, EIF4A2, NEFL, RAB15, GATA3, BOP1, NFATC4, SFXN4, SORL1, UNC93B1, TNFRSF1A, SRSF5, BRD4, OTX2, MYO6, KLF8, PLP1, COL1A1, SMO, CCDC88A, H1-0, RPL3, BASP1, MCM4, CGGBP1, CACNA2D1, FBN3, HLA-DQB1, RPL8, TFDP2, PCDHGA12, SLC4A7, ADD3, HNRNPA0, KRT18, TXN2, DHCR24, GTPBP2, GRHL1, MT1G, GPT2, PTTG1IP, ATAD3A, OPA3, ELAC2, HMGCR, LAD1, NOP53, SSR1, ARHGAP4, CD164, NDUFA10, TIA1, RPS28, BTBD2, NLRP4, PIK3AP1, ALDH1L2, KLHDC4, XPNPEP3, CDCA5, AGO1, HBS1L, RNPS1, SNRPC, SP5, CDKN1A, TOMM20, BCAP31, FSCN1, PBXIP1, NAT10, RSRP1, ACER2, RRS1, IFITM1, CCDC186, PHF19, SERINC1, EEF2K, ACSL4, NDUFB7, PRMT1, ZNF469, IRX2, NR3C1, ZMAT2, TOP1MT, TNFRSF25, FBRSL1, PIGO, ALG2, HSD17B11, GPM6B, POLI, ZC3H12C, RPS12, TTC17, CCNB1IP1, UPF3A, MAST2, XKR4, AGO3, KCNH2, KIF26B, FZD2, KCNC4, TAGLN2, NFRKB, MT-ND4, LAMC2, TIMM13, UBE2G2, RPS4X, POLR1D, RDH10, HES4, EARS2, NSUN7, NRDC, ATG4D, ANXA6, MARCKS, FPGS, CALN1, FAM107B, RPL18A, MARCKSL1, CGNL1, ZNF569, SNRNP40, MBNL2, DNMT3B, TEF, AP1B1, C1QBP, CARMIL2, CDK6, MRPL51, ATP13A1, RPS3A, DNAJA3, B4GALNT3, KIF15, HDAC5, DSE, GNPNAT1, CCNYL1, RPL4, NAXD, CDH1, TMEM175, MRC2, ATP6V1E2, SCRIB, JUN, MT-ND3, PCYOX1, PFDN6, MICAL1, TMEM185B, ENOPH1, KPNB1, G6PC3, TRIM60, LAMP1, ADAM19, PDLIM5, UTRN, COL23A1, ZNF460, BANF1, IRX4, S100A6, MT-ND2
